Source: Rummagene, which extracts columns of genes from supplementary tables. Genes are given as human symbols even where the study used another organism, and not in the table's order.

Genes (24): AMH, ASF1A, BRCA1, BRD4, DEK, E2F1, ELK1, ELK4, EP300, FOXM1, JUND, MCM7, MYBL2, MYC, NFE2L2, NR2C2, ORC1, PTEN, PYGO2, SFMBT1, STAT1, STAT3, TFAP2A, YY1
Column: mmc2.docx-0-TFs

Genes (23): ALKBH5, ARHGEF28, ASPH, ATXN2, CAPRIN1, CCAR1, CIRBP, DDX3X, DGCR8, DROSHA, EIF3A, EIF3D, ELAVL1, EP300, EPPK1, HELLS, HNRNPU, HUWE1, LRP11, NUDT21, PRKDC, VIRMA, YTHDF2
Column: mmc3.docx-0-Protein

Paper: PMC11683307
